Paper: PMC7789734
Gene lists read by software from the paper's tables and supplementary files (Rummagene). Names were converted to human gene symbols, whatever the organism studied; row order is not kept.

Column: 13148_2020_992_MOESM1_ESM.docx-0-Gene_Name
Caption: We identified two trajectories, low and high, for FVC, FEV**1**  Additional file 1. Table S1: List of CpGs (k = 96) showing in both consistent and opposite direction of associations of DNA-M at childhood with lung function trajectories childhood-to-young adulthood in males and females between the IOW cohort and ALSPAC. Table S2: DMRs (k = 33) for lung function trajectory in relation to childhood DNA-M identified by DMRcate (FDR < 0.05) method. Figure S1: Circular plots of CpGs identified in DMRs (A) for males (B) for females
Genes (84): ABR ACOX3 ADARB2 ARHGEF10 ATOSB ATP10D ATP11A ATP2A3 BACC1 BAIAP3 BMP2 BTNL9 CABLES1 CBS CD2AP CNST COL9A3 CRCT1 CSNK1G3 CSPG4 CYP8B1 CYTH1 DRAM1 EGFR EIPR1 F2RL3 FAM110D FAM117A FBRSL1 FGF18 HAAO HECW1 INSYN2B KCNJ3 KIF3C KLHL30 LAMC3 LGR5 LMF1 MAD1L1 MAMDC4 MAP3K4 MAP3K7 MCC MLN MRGPRF MTTP NCOR2 NEDD1 NEUROG2 OBI1 OPA1 OPLAH OSCP1 PKNOX2 PPAT PRRX1 PTPRN2 RAP1GAP2 RIMBP2 RNF220 RPIA RUSF1 SAMD4A SARNP SCRT2 SEC11C SKI SMAD2 SPATA24 SPEG STX8 TIMM17A TRAM2 TRH VAMP3 WDR77 YPEL2 YTHDF1 ZC3H11D ZC3H13 ZEB1 ZNF44 ZNF594

Column: 13148_2020_Article_992.nxml--Gene_name
Caption: of DNA-M at age 10 years with gene expression at 26 years (n = **3**)  Association of DNA-M at IOW-ALSPAC consistent CpGs with gene expressionP valueADARB2ARHGEF10ATP11ACSPG4DRAM1FIG4KIF3CLAMC3LMF1OPLAHRIMBP2SKISMAD2YTHDF1ZNF594ABRBTNL9C11orf45CBSCD2APCYTH1FBRSL1HAAOKLHL30MAD1L1NCOR2RNF220SARNPVAMP3KCNJ5
Genes (30): ABR ADARB2 ARHGEF10 ATP11A BTNL9 CBS CD2AP CSPG4 CYTH1 DRAM1 FBRSL1 FIG4 HAAO KCNJ5 KIF3C KLHL30 LAMC3 LMF1 MAD1L1 NCOR2 OCA2 OPLAH RIMBP2 RNF220 SARNP SKI SMAD2 VAMP3 YTHDF1 ZNF594

Column: 13148_2020_Article_992.nxml--Annotated_Genes
Genes (17): C1orf159 CAPN2 DRAXIN FAAH METTL27 MYADML2 NECAB2 OXT PDZK1IP1 POU5F1 PRSS8 RPL3 SDC1 SERTM1 SLC44A4 SPRED2 TOP1MT
